Gene lists read by software from the paper's tables and supplementary files (Rummagene). Names were converted to human gene symbols, whatever the organism studied; row order is not kept.

Genes (7): APC BRAF EGFR MET SMAD4 STK11 TP53
Column: AO-65-46330-s1.pdf-11-Unnamed_0

Genes (46): ABL1 AKT1 ALK AURKA CCNE1 CDH1 CDK4 CSF1R CTNNB1 DDR2 ERBB2 ERBB3 ERBB4 ESR1 EZH2 FBXW7 FGFR1 FGFR2 FGFR3 FLT3 FOXL2 GNA11 HNF1A HRAS IDH1 IDH2 JAK3 KDR KIT MAP2K1 MLH1 MPL MYC MYCN NOTCH1 NRAS PDGFRA PIK3R1 PTPN11 RET RHOA ROS1 SMARCB1 SMO SRC VHL
Column: AO-65-46330-s1.pdf-12-RB1

Paper: PMC13660355
